Paper: PMC9600410
Source: Rummagene, which extracts columns of genes from supplementary tables. Genes are given as human symbols even where the study used another organism, and not in the table's order.

Column: children-09-01486.nxml--Parameter
Caption: between LZTR1 (p = 0.001) and developmental delay (p = 0.02), as displayed in **Table 8**  Dependency of the age of the patients on individual genetic parameters and other variables in the studied groupEta CoefficientPTPN11SOS1RAF1KRASBRAFSHOC2NRASLZTR1CBLHistory of hematologic anomaliesDevelopmental delaysCardiac defectsCraniofacial dysmorphiaEpilepsy
Genes (9): BRAF, CBL, KRAS, LZTR1, NRAS, PTPN11, RAF1, SHOC2, SOS1
